Paper: PMC4980661
Source: Rummagene, which extracts columns of genes from supplementary tables. Genes are given as human symbols even where the study used another organism, and not in the table's order.

Column: srep31549.nxml--Gene_symbol
Caption: (48.4%) were up-regulated in patients. The most up-regulated and down-regulated genes are reported in **Table 2**  Expression changes in the most dysregulated sequences comparing the resection specimens in achalasia patients and in controlsEPHA7MSRB3FERMT2SOBPCAMK2GTPM2NRP2MIR100HGITGA1DGKGNEGR1DSTNSESTD1EFEMP2ADCY5ILKPDLIM3CLIC4ITGB1BP2FAM184ACXCL17CYP2C18LIPHESRP1SH3RF2IGHA2CDH1SPINT2ESRP2GRHL2PRSS8IGHA1SCNN1AOCLNTJP3TFCP2L1CAMSAP3RIPK4GPT2IRF6
Genes (37): SPINT2 ITGB1BP2 LIPH CAMK2G ADCY5 PRSS8 IRF6 FERMT2 TPM2 NEGR1 ESRP1 CYP2C18 GRHL2 MSRB3 PDLIM3 FAM184A GPT2 ESRP2 SH3RF2 CLIC4 ITGA1 TFCP2L1 EFEMP2 SOBP OCLN ILK EPHA7 SESTD1 CAMSAP3 DGKG TJP3 DSTN SCNN1A RIPK4 NRP2 CXCL17 CDH1
